Paper: PMC12635167
Gene lists read by software from the paper's tables and supplementary files (Rummagene). Names were converted to human gene symbols, whatever the organism studied; row order is not kept.

Column: 41597_2025_Article_5812.nxml-Table_5-ID_Task
Genes (18): FAU, PSMD1, RPS13, RPS15, RPS16, RPS17, RPS18, RPS19, RPS20, RPS21, RPS23, RPS24, RPS25, RPS26, RPS27, RPS28, RPS29, RPS5
